Paper: PMC6498470 (part 2 of 2)
Gene lists read by software from the paper's tables and supplementary files (Rummagene). Names were converted to human gene symbols, whatever the organism studied; row order is not kept.

Column: 13072_2019_275_MOESM9_ESM.xlsx-Ezh2_24d_hyper_meC-Distribution_of_hypermethylated_probes_per_gene_24_days_after_Ezh2_D3A_D3L_treatment
Caption: HCT116 cells were transfected with D3A-dCas**9**  Additional file 9: Table S3. Lists of hypermethylated CpG probes and hypermethylated gene promoters (>3 probes)
Genes (1253): A4GALT, AAK1, ABCB1, ABCC12, ABLIM1, ACADSB, ACER3, ACHE, ACO1, ACOT7, ACVR1, ACY3, ADA, ADAMTS15, ADAMTS8, ADAMTS9, ADAMTSL1, ADAMTSL4, ADARB1, ADCY4, ADGRB2, ADGRD1, ADGRG1, ADGRL2, ADRA1A, ADRB3, AGBL4, AGBL5, AGPAT3, AKAP6, AKT3, ALDH1A2, ALDH1A3, ALDH3B1, ALOX5, ALPL, AMIGO2, AMPD3, AMPH, AMZ1, ANGEL1, ANK2, ANKH, ANKRD11, ANKRD24, ANKRD55, ANKS1B, ANO7, ANTXR2, AP1G1, AP3B2, APBA1, APH1B, APLP1, ARHGAP24, ARHGAP36, ARHGAP39, ARHGAP6, ARHGEF10, ARID2, ARID4A, ARID5A, ARMH1, ARSA, ARSD, ARSJ, ASIC2, ASTN2, ASXL2, ATG16L2, ATL1, ATN1, ATOH8, ATOSA, ATP12A, ATP1B2, ATP6V0D2, ATPAF1, ATXN10, B3GAT1, B4GALNT3, BABAM2, BACE2, BAIAP3, BARX2, BCAN, BCAP29, BCAP31, BCAS1, BCL11A, BCL2L13, BCL2L15, BCL7B, BCOR, BDH1, BDKRB2, BEX5, BFSP1, BICRA, BID, BMP5, BMP7, BMPER, BOLA1, BRD3OS, BRINP2, BTNL9, C10orf90, C1QBP, C1orf159, C1orf54, C20orf204, C2CD4C, C3orf18, C3orf80, C4orf51, C6orf132, C8A, C8orf58, CA11, CA2, CA5B, CABIN1, CABP1, CACNA1E, CACNA1H, CACNA2D3, CACNG2, CALCOCO1, CALCOCO2, CALN1, CAMK4, CARHSP1, CASP14, CAST, CASZ1, CBX8, CCBE1, CCDC149, CCDC38, CCDC60, CCDC78, CCDC85A, CCL11, CCL2, CCM2L, CCNB1IP1, CCNG2, CCNI2, CCNY, CCNYL1, CCR10, CCRL2, CCSAP, CD1B, CD5L, CD8A, CD9, CDC42EP3, CDC42SE2, CDH17, CDH22, CDH4, CDK14, CDK15, CDK19, CDK5RAP1, CDS2, CEACAM4, CELF5, CELSR1, CEMIP, CEND1, CEP19, CEP97, CERK, CES5A, CFAP144, CFAP251, CFAP299, CFAP61, CFAP73, CFL2, CGGBP1, CGNL1, CGRRF1, CHAC2, CHD3, CHGB, CHIC1, CHN1, CHRDL2, CHRM1, CHRNB2, CHTF18, CIB2, CIMAP1B, CIMIP1, CIZ1, CLASP2, CLCN3, CLDN11, CLEC1B, CLIC5, CLPSL2, CLSTN1, CLVS1, CMBL, CMPK2, CNNM2, CNOT8, CNR1, CNR2, CNTNAP2, COCH, COL13A1, COL15A1, COL16A1, COL21A1, COL27A1, COL6A1, COL6A3, COL8A1, COL9A2, COLEC10, COPS6, CORO2A, CORO2B, COXFA4L2, CPLX2, CPN2, CPNE4, CPNE5, CPQ, CR2, CRB1, CREB5, CREM, CSGALNACT1, CSRNP1, CTIF, CTSV, CUL2, CUTA, CUX2, CXCR4, CXXC5, CYP1B1, CYP26B1, CYP27B1, CYP2A13, CYP4B1, DAAM2, DAB1, DAB2IP, DACT1, DAPK1, DAPK3, DBT, DCDC1, DCLK2, DCLRE1C, DDOST, DDR1, DEFB126, DENND1B, DENND3, DGKA, DGKH, DGKZ, DHRS1, DHRS13, DHX37, DIO2, DISC1, DKK3, DLC1, DLG2, DLGAP1, DLGAP3, DLL4, DLX5, DMD, DNAH7, DNAJB2, DNAJB6, DNAJC10, DNMBP, DOCK2, DOK7, DOP1B, DPF3, DRC8, DSE, DTNA, DTX4, DUSP10, DUSP8, DYRK4, DYSF, EBF1, ECHDC2, ECT2L, EDEM3, EED, EEPD1, EFNB1, EFNB2, EFR3B, EGLN3, EGR2, EIF4A2, EIF4EBP3, ELAVL4, ELF3, ELFN1, ELL3, ELMO1, ELMO2, ELN, ELOA, ELOVL3, ELOVL7, EML2, EML3, EML5, ENO2, EOGT, EP400, EPB41L4B, EPDR1, EPHB1, EPHB6, ERBB2, ERC2, ERFE, ERGIC1, ERI1, ERICH5, ERO1B, ERRFI1, ESYT3, EVA1C, EXOC4, EXT2, F11R, F2R, F5, FAABTP, FADS3, FAM107A, FAM107B, FAM149A, FAM171B, FAM174B, FAM199X, FAM47E, FAM53B, FAM81A, FAM91A1, FANK1, FARP1, FBN3, FBRS, FBXL17, FBXO6, FCHO2, FCRL3, FEV, FGD4, FGF1, FGF18, FGF5, FGFRL1, FHL3, FIBIN, FLT3, FLT3LG, FMOD, FNIP1, FOXA2, FOXJ1, FRA10AC1, FRAS1, FRY, FSHB, FYB2, FZD3, GABPB1, GABRA3, GABRA5, GABRE, GADD45B, GALM, GALNT6, GAMT, GAN, GAREM1, GARRE1, GATA2, GATA6, GBA3, GBX1, GCNT1, GFI1, GFRA1, GFRAL, GHR, GLB1L2, GLIS2, GLRA1, GLRA3, GMPR, GNA12, GNAO1, GNAQ, GNG13, GNMT, GPATCH11, GPBP1, GPC4, GPD1L, GPM6B, GPR137, GPR141, GPR143, GPR146, GPR161, GPR37, GPR37L1, GPR4, GPR63, GPR88, GRB10, GRB7, GRHL2, GRHL3, GRIA4, GRIK4, GRIN2A, GRIN2C, GRIN2D, GRM8, GSG1L, GSN, GSS, GSTM4, GTF2A2, HAPLN1, HDAC10, HDAC7, HDLBP, HEBP1, HECW2, HERC6, HHATL, HLA-DMB, HLCS, HLX, HMCN1, HMGB4, HMSD, HNRNPA1L2, HNRNPF, HOMER3, HOOK1, HOXA3, HOXB7, HOXD11, HPCA, HRAS, HRH1, HRH3, HRK, HS3ST5, HSD17B12, HSF1, HSPA4, HSPA6, HTR2A, ICA1L, ICOSLG, ID1, IFT74, IFT81, IGF2, IGF2R, IGFBP2, IGFL4, IL11, IL12B, IL17RC, IL1RAP, IL20, IL36A, ING4, INKA2, INPP4B, INPP5F, INSRR, INTS1, IQGAP1, ISG20L2, ISM1, ITLN2, ITPK1, ITPKB, ITPR2, ITPRID1, JAK2, JAKMIP2, JAZF1, JDP2, JPH4, JUNB, KAT2B, KAZALD1, KAZN, KCNA3, KCND3, KCNJ12, KCNJ5, KCNJ6, KCNK13, KCNK9, KCNN2, KCNN3, KCNS3, KHK, KIAA0319L, KIAA0753, KIAA1217, KIAA1671, KIF13A, KIF25, KIF26A, KIF3A, KIF6, KISS1R, KLC1, KLHL13, KLHL20, KLHL21, KLHL28, KLHL30, KLHL5, KLRK1, KMT2A, KPNA5, KRT19, KRTAP19-8, L1CAM, L3MBTL1, LAMP5, LAMTOR4, LAPTM4B, LARGE1, LASP1, LCE1A, LCE1F, LCTL, LDB1, LDB2, LHFPL2, LHFPL7, LHX9, LILRA2, LINGO1, LIPA, LIX1, LMNA, LMNTD1, LMTK3, LMX1A, LPA, LPP, LRATD2, LRIT2, LRP1, LRRC15, LRRC20, LRRC28, LRRC55, LSAMP, LTBP4, LYNX1, LYPD6B, MACC1, MACROD1, MAD2L2, MAFA, MAGI2, MAK, MAN2B1, MAP3K15, MAP3K5, MAP6D1, MAPK11, MAPK8IP2, MAPRE3, MARK1, MASP1, MAST4, MAT1A, MATCAP2, MATN2, MBNL3, MBP, MCAM, MCCC1, MCF2, MCF2L2, MCL1, MDGA1, MEAK7, MECOM, MED12L, MEF2C, MEMO1, METTL9, MEX3A, MFSD6, MGLL, MIB2, MICA, MIER1, MISP, MITF, MLF2, MLKL, MMAA, MMP17, MMP25, MMP28, MORF4L2, MOV10, MPDU1, MPP1, MPP2, MPP3, MPZL1, MRC2, MRNIP, MRPL28, MRPL41, MRPL44, MRPL58, MSTO1, MT1F, MTHFR, MTMR3, MTO1, MTSS1, MTUS2, MUC1, MUC16, MVB12B, MXI1, MYLIP, MYO18B, MYO5B, MYO7B, MYOC, MYT1L, NAV2, NBEA, NBR1, NCEH1, NCK2, NCOA1, NDNF, NDRG4, NDST3, NDUFA13, NECAB3, NEDD4, NEFL, NEIL1, NEO1, NEUROD4, NF1, NFASC, NFATC2, NFIL3, NIPAL2, NIPAL4, NKAIN1, NKAIN2, NKAIN3, NKPD1, NKX2-1, NKX3-2, NLRC5, NME4, NMUR1, NOG, NOL4L, NONO, NOX4, NPDC1, NPEPPS, NPNT, NPTXR, NPY1R, NR3C2, NREP, NRG4, NRP1, NRSN2, NRTN, NRXN3, NTF3, NTF4, NTN4, NTRK1, NUAK1, NUB1, NUDT17, NUMBL, NUP153, NUSAP1, NXNL2, NYNRIN, OC90, OCA2, OLFM1, OLFM4, OLFML2B, OPRK1, OPTN, OR1J2, OR4C3, OR51A7, OR52I2, OR6C3, OR6C4, ORC4, OSBP2, OSGIN1, OSTM1, OTOR, OVOL1, OVOL2, P2RX7, P2RY2, P2RY6, P3H2, PACSIN2, PAFAH2, PAIP2B, PAK1, PAK3, PAK6, PAPSS2, PAQR5, PARP9, PARVA, PAX6, PBK, PBX1, PBX3, PCDH1, PCDHAC2, PCNX1, PCSK1, PCSK2, PCSK9, PDCD4, PDE3B, PDE4D, PDGFRA, PDIA4, PDIA6, PDIK1L, PDYN, PDZRN3, PELO, PES1, PEX11G, PFAS, PFKFB3, PHACTR1, PHACTR2, PHACTR3, PHETA1, PHF1, PHF21A, PHGDH, PHKA1, PHKG1, PHLDB3, PHOSPHO1, PIAS2, PIDD1, PIEZO2, PIK3R2, PIP4P2, PITPNC1, PITPNM1, PITX1, PITX2, PKD2, PKIB, PKIG, PKN3, PKP4, PLAC9, PLAU, PLCE1, PLEKHB1, PLEKHD1, PLEKHG1, PLPP2, PLRG1, PLSCR1, PLSCR5, PLTP, PLXDC1, PLXNA2, PLXNA4, PMEPA1, PNLIPRP2, PNMA5, PNP, PODNL1, PODXL, POLG2, POLQ, POLR3G, POMK, POPDC3, POU2AF1, POU2F2, POU6F2, PPDPF, PPIL4, PPM1F, PPM1K, PPP1R13L, PPP1R14C, PPP1R37, PPP1R3E, PPP2R2B, PPP2R3A, PRCC, PRDM16, PRDM2, PRDX4, PRIMA1, PRKCB, PRMT1, PRMT8, PROC, PROP1, PRPS2, PRRG4, PRSS23, PRSS3, PRSS35, PSD3, PSMB9, PSORS1C1, PSPH, PTGS1, PTK2B, PTP4A3, PTPN13, PTPRE, PTPRJ, PTPRN, PYGO2, RAB11A, RAB23, RAB37, RAB3C, RAB6B, RAD51D, RAD9A, RALB, RALGPS1, RAMP1, RANBP17, RASA2, RASGEF1A, RASSF2, RASSF3, RBCK1, RBFOX2, RBFOX3, RBMS1, RCC1, REEP1, REEP4, RELN, REPIN1, RERE, REST, RFPL2, RFX5, RGL1, RGMA, RGR, RGS19, RGS8, RHBDL3, RHOG, RICTOR, RILPL1, RIPK1, RMND5B, RND2, RNF112, RNF123, RNF13, RNF144B, RNF157, RNF166, RNF182, RNF212B, ROR1, RPH3AL, RPP25L, RPRM, RPRML, RPS27L, RPS4X, RPS9, RRAGD, RSL1D1, RTN1, RUBCN, RUFY4, RUNX1T1, S100A10, SAMD11, SAMD14, SANBR, SAR1B, SBK2, SCAF8, SCARA5, SCG3, SCML2, SCN1B, SCN4B, SCN7A, SCN9A, SCOC, SDHB, SDK1, SEC31B, SECISBP2L, SEL1L3, SELL, SEMA3A, SEMA3D, SEMA4G, SEMA5B, SEMA6B, SERPINA7, SERPINB5, SERTAD1, SETDB2, SFMBT1, SGK1, SH2D5, SHANK1, SHC1, SHISA7, SHISA8, SHOX2, SHROOM1, SHTN1, SIDT1, SIGLEC5, SIGLEC6, SIN3A, SIN3B, SIPA1, SIX2, SLAIN1, SLC14A1, SLC16A14, SLC1A2, SLC1A6, SLC20A2, SLC22A10, SLC22A23, SLC22A24, SLC25A35, SLC25A45, SLC26A5, SLC28A3, SLC2A6, SLC35B4, SLC37A1, SLC37A2, SLC38A10, SLC38A9, SLC39A8, SLC43A1, SLC4A11, SLC4A4, SLC4A5, SLC4A8, SLC5A7, SLC60A1, SLC61A1, SLC9A2, SLC9A9, SLCO2A1, SLMAP, SMAD6, SMARCA2, SMIM13, SMIM3, SMIM5, SMOX, SMPD3, SMPDL3B, SMS, SMTNL2, SNAP47, SNTB1, SNUPN, SNX33, SOBP, SORD, SORL1, SOWAHB, SOWAHD, SOX6, SP1, SP7, SPACA1, SPATA22, SPDYA, SPEF2, SPG21, SPHK1, SPICE1, SPINDOC, SPINT2, SPOCK3, SPOUT1, SPP1, SPR, SPSB2, SPTAN1, SPTSSB, SRCIN1, SRP54, SRRM3, SRSF11, SRSF6, ST3GAL2, ST6GALNAC2, STAG2, STARD8, STAU2, STEAP3, STK32B, STK38L, STK39, STON1-GTF2A1L, STON2, STRADA, SULF2, SUSD1, SV2B, SYBU, SYNGAP1, SYNJ2, SYNPR, SYT14, SYT7, SYTL4, TAFA2, TBC1D1, TBC1D8, TBX5, TBXAS1, TCF7L1, TECPR2, TENM2, TENM4, TENT5A, TERF2IP, TESK1, TESPA1, TET1, TET2, TEX2, TEX55, TEX9, TFAP2A, TFAP2D, TFAP4, TFEB, TGFB3, TGIF1, THBS1, THRA, THSD7A, THYN1, TIAM2, TLCD4, TLE1, TLL2, TLN2, TM9SF4, TMC6, TMCO5A, TMEM100, TMEM114, TMEM121, TMEM132B, TMEM256, TMEM40, TMEM59L, TMEM62, TMEM9, TMEM91, TMEM92, TMEM98, TMPO, TMPRSS2, TNC, TNFAIP8, TNFRSF6B, TNFRSF9, TNFSF11, TNR, TNS3, TOGARAM1, TOGARAM2, TOM1L1, TOP2B, TPI1, TPM1, TRAF5, TRANK1, TRAP1, TRAPPC3L, TRIM2, TRIM28, TRIM3, TRIM41, TRIM44, TRIM62, TRIM65, TRIM8, TRIOBP, TRPM6, TRPM7, TRRAP, TSC2, TSC22D3, TSHR, TSPAN17, TSPAN33, TSR1, TTBK2, TTC29, TTC9C, TTLL7, TUBG1, TVP23C-CDRT4, TXNRD1, UBTF, UGCG, UMOD, UNC45A, UPK2, UPK3A, UPP1, USP13, USP43, USP47, VAV3, VEGFA, VGLL3, VGLL4, VIM, VMA22, VPS13A, VPS13B, VPS26A, VRTN, VSTM2A, VSTM2L, VTCN1, VTN, VWDE, WDR26, WDR35, WDR59, WDSUB1, WIPF3, WNK2, WNT1, WNT10A, WNT16, WNT5B, WNT6, WSCD1, WSCD2, XKR6, XPO1, YIF1A, YWHAG, ZBBX, ZBTB12, ZBTB14, ZBTB24, ZBTB38, ZBTB46, ZBTB7B, ZBTB7C, ZC3H12D, ZC3HAV1, ZCCHC24, ZCCHC9, ZER1, ZFAND1, ZFP41, ZFTRAF1, ZHX2, ZMAT1, ZMYND15, ZNF140, ZNF165, ZNF19, ZNF221, ZNF276, ZNF33A, ZNF365, ZNF395, ZNF423, ZNF444, ZNF446, ZNF474, ZNF488, ZNF517, ZNF521, ZNF608, ZNF684, ZNF697, ZNF771, ZNF81, ZNRF1, ZPLD1, ZSCAN2

Column: 13072_2019_275_MOESM9_ESM.xlsx-26_hypermethylated_genes-List_of_genes_hypermethylated_at_17_and_24_days_after_Ezh2_D3A_D3L_treatment_with_3_hypermethylated_probes
Caption: HCT116 cells were transfected with D3A-dCas**9**  Additional file 9: Table S3. Lists of hypermethylated CpG probes and hypermethylated gene promoters (>3 probes)
Genes (23): ADGRG1, ARSJ, ATOH8, ATP12A, CCNYL1, ERBB2, FARP1, GFI1, GRB10, MCF2L2, MMP28, MPP1, MRC2, MTUS2, OVOL2, PFKFB3, PITX1, PMEPA1, RPRML, SCN9A, SHOX2, SPP1, WSCD2

Column: 13072_2019_275_MOESM6_ESM.xlsx-Reduced_H3K27Ac_promoter_469-Unnamed_6
Caption: overlap tool, as suggested in the ENCODE3 ChIP-seq standards document (https://www.encodeproject.org/pages/pipelines/) and previously described [3**6**]  Additional file 6: Table S2. Lists of H3K27ac ChIP-seq peaks
Genes (454): ABCB7, ABCD1, ADCK5, ADISSP, ADORA2A, AGFG2, AHRR, AJM1, AKAP19, ALAD, ALG1, ALG10, ANK3, ANKDD1A, ANKRD2, ANKRD29, ANXA9, APLP1, APOBEC3B, AQP11, AQP6, ARHGAP18, ARHGAP22, ARHGAP32, ARHGEF19, ARHGEF3, ARV1, ATP8A1, AVPI1, B3GALNT1, BBS1, BMF, BRINP3, BSCL2, BSN, C1GALT1C1, C1QTNF1, C1orf159, C9orf78, CABP1, CACNA1G, CACNA2D2, CADPS2, CALR3, CAPN3, CARNS1, CASKIN1, CASP8AP2, CBLB, CBX5, CCDC150, CCND3, CCNQ, CCR3, CD8A, CDA, CDC14B, CDC25A, CDK14, CEP131, CEP162, CEP89, CERT1, CFAP20, CHST7, CHSY3, CLCN5, CLEC11A, CLP1, CLU, CNTRL, CPA4, CPE, CRYBG3, CSF1, CTSV, DAAM1, DAB2IP, DCAF1, DDIT4L, DDX49, DFFB, DHODH, DHRS4L2, DHX8, DISC1, DLG4, DMPK, DPF1, E4F1, ECHDC3, EEPD1, EFCAB10, EFCAB11, EFNB1, EIF3F, ELL, ELP4, EML1, ENGASE, ENKD1, ENO2, ENOX1, ENTPD8, EPHB3, ERAP2, ERBB2, ERCC2, EVL, FAAH2, FAM124A, FAM13A, FAM151B, FAM174A, FAM184A, FAM222A, FAM234B, FAXC, FCHO1, FEZF1, FGF9, FGFBP3, FIGNL2, FKBP7, FOXA1, FOXO6, FOXP1, FRK, FRRS1, FSD1, FSIP1, GALNT18, GALNT3, GAS7, GBA1, GBX1, GEMIN6, GIPC1, GNAL, GNGT1, GOLT1A, GON4L, GPC1, GPD1L, GPR160, GPR37, GRIK4, GSDMA, GSN, GXYLT2, HACL1, HAPLN1, HCN3, HES1, HEY1, HLCS, HLX, HOMEZ, HOXB2, HPS3, HRH1, HSD17B6, ID4, IDH1, IFT54, IGFBP2, IGFLR1, IGSF8, IGSF9, IL11RA, INAVA, INSIG2, INTS4, KANK1, KANSL2, KATNIP, KCNC3, KCNIP3, KHDC1L, KIDINS220, KIF12, KIF5A, KLHDC9, KRTAP4-7, KTN1, LAMB1, LARP1, LGR4, LIMA1, LIN52, LMLN, LMTK3, LPAR5, LRMDA, LRP4, LRRCC1, LTK, LYPD3, LYRM7, MACROD2, MAD2L2, MAGED2, MAGT1, MANBA, MAP6D1, MARS2, MCAM, MCC, MCTP2, MDGA1, MECOM, MED12L, MEX3B, MGAT4A, MGST2, MICA, MICAL2, MIGA1, MINPP1, MIPEP, MMP25, MNAT1, MOB3C, MPZL2, MRC2, MSI2, MTARC1, MTERF2, MX1, MYH9, MYLK, MYZAP, NBAS, NBDY, NCOA4, NDST3, NEK3, NETO2, NEURL1B, NFIA, NKX3-2, NOD2, NOL6, NOS1AP, NPC2, NPNT, NR4A3, NRGN, NSDHL, NTN4, NTRK1, NUDT16, NXPH4, ONECUT2, OR7G3, OS9, OXNAD1, P2RY1, PACRGL, PAOX, PAPLN, PARD3, PARM1, PCGF5, PCOLCE2, PCSK6, PCSK9, PCYT2, PDE5A, PDPR, PECR, PELO, PFKM, PHB1, PIGA, PIK3AP1, PIK3R2, PIP4P2, PLA2G7, PLAGL1, PLCXD1, PLPP3, PLSCR4, PNPLA5, POC5, POLA1, POLR3E, POMT1, PPP2R5C, PRDM1, PRDM8, PREX1, PRIMA1, PRKACA, PRKN, PROCR, PRODH, PROM2, PRR15, PRRT4, PSMD2, PXDN, PXK, RAB27B, RAB40B, RAB6B, RASGEF1A, RBBP8NL, RBBP9, RBM20, RBM45, RECK, RGMA, RHBG, RHOBTB1, RHOU, RIMOC1, RNF128, RNF24, RPUSD4, RUMY1, RUVBL1, SAMD11, SAR1B, SASH1, SCOC, SEMA3A, SEMA3C, SEMA6A, SERTAD3, SF3A3, SF3B5, SHANK1, SHQ1, SKIC8, SLC1A1, SLC22A31, SLC25A14, SLC25A26, SLC25A27, SLC27A6, SLC29A1, SLC31A2, SLC36A1, SLC38A7, SLC4A7, SLC5A11, SMAD7, SMKR1, SNAI3, SNAP23, SNAP47, SORL1, SOWAHB, SOWAHD, SPATA6, SPECC1, SPNS1, SPRY1, STARD10, STARD13, STARD9, STIMATE-MUSTN1, STK3, STK32C, STX8, SUN2, SUSD3, SUZ12, SYN2, SYNJ2, TAF3, TAOK3, TBC1D10A, TBC1D8B, TC2N, TENT5B, TGFB3, TICRR, TLR5, TMCC2, TMED1, TMEM126A, TMEM126B, TMEM139, TMEM144, TMEM171, TMEM18, TMEM185A, TMEM191C, TMEM37, TMEM61, TNFRSF19, TNRC6B, TNS1, TPM1, TPRG1L, TRAF5, TRIM14, TSC22D1, TSPAN18, TSPAN6, TSR2, TTC1, TTC21B, TTC39B, TTLL1, UGT8, UNG, USP18, VAC14, VAMP5, VIPR1, WASHC2A, WBP1, WDR45, WDR47, WRN, YPEL2, ZBED2, ZDHHC12, ZDHHC9, ZFHX2, ZFP2, ZKSCAN4, ZMAT1, ZMAT2, ZNF138, ZNF221, ZNF230, ZNF239, ZNF277, ZNF28, ZNF322, ZNF385A, ZNF385B, ZNF451, ZNF483, ZNF484, ZNF514, ZNF519, ZNF552, ZNF586, ZNF596, ZNF600, ZNF675, ZNF680, ZNF704, ZNF765, ZNF83, ZNF839, ZNF845, ZP3, ZRSR2

Column: 13072_2019_275_MOESM2_ESM.xlsx-RT-qPCR_primers-Supplemental_Table_S1_gRNA_target_sequences_predicted_off-target_sites_and_oligonucleotide_sequences_of_RT-qPCR_primers
Caption: Plasmids expressing dCas9 fusions with KRAB, Ezh**2**  Additional file 2: Table S1. gRNA target sequences, predicted off-target sites and oligonucleotide sequences of RT-qPCR primers
Genes (5): ADORA2A, CRYBG3, MSI2, RAB6B, RNF128
